Paper: PMC4416214
Gene lists read by software from the paper's tables and supplementary files (Rummagene). Names were converted to human gene symbols, whatever the organism studied; row order is not kept.

Column: v1.xml-Table_1-Gene_Symbol
Genes (15): AURKB CDC20 CDC73 CEP170 CKAP5 CSNK1A1 DCTN2 FADD FANCD2 FANCI NCAPD2 NCAPD3 NCAPG2 PLK1 SMC1A
